Paper: PMC4275359
Gene lists read by software from the paper's tables and supplementary files (Rummagene). Names were converted to human gene symbols, whatever the organism studied; row order is not kept.

Column: v1.xml-Table_3-Unnamed_3
Genes (6): CRYGS, CADM2, LRP1B, TMEM18, MC4R, USP12
